Gene lists read by software from the paper's tables and supplementary files (Rummagene). Names were converted to human gene symbols, whatever the organism studied; row order is not kept.

Genes (9): C11orf58, DCAF11, HEMK1, PCYT2, PYCR3, SPRYD7, SSR3, TLE3, ZER1
Column: supp_076133.120_Supplemental_Information.docx-1-NICN1
Caption: Supplemental Material

Paper: PMC7566578
